Source: Rummagene, which extracts columns of genes from supplementary tables. Genes are given as human symbols even where the study used another organism, and not in the table's order.

Genes (6): GRB2 CCL5 IL10 IL6 RETNLB CCL24
Column: fmolb-08-717969.nxml--mRNA_name
Caption: as an internal control. The gene-specific primer sequences used for mRNA are listed in **Table 1**  The mRNA-specific primer sequencesIL-6IL-10IL-12CCL5CCL24iNOSFIZZ1Arg1GRB2β-ACTIN

Paper: PMC8473897
